Paper: PMC9715341
Source: Rummagene, which extracts columns of genes from supplementary tables. Genes are given as human symbols even where the study used another organism, and not in the table's order.

Column: JO2022-1840361.pdf-1-KLRD1
Genes (5): LEP, PIK3R2, C5, IFITM1, CHP2

Column: JO2022-1840361.pdf-2-Unnamed_9
Genes (10): PDGFRB, CNTFR, MAP2K1, CHAC1, CTLA4, CD40, IL27RA, FOXM1, ULK1, SSTR2
